Paper: PMC5838333
Gene lists read by software from the paper's tables and supplementary files (Rummagene). Names were converted to human gene symbols, whatever the organism studied; row order is not kept.

Column: ajas-31-4-595.nxml--Gene_symbol
Caption: DEGs identified in the DON and ZEN treatment groups, and results are shown in **Table 4**  Comparison of FCs estimated from RNA-Seq data from the DON and ZEN treatment groups and expression validation via quantitative real-time PCRDON/CONIGF-1ORM1UBDSLA-1HMGCS2MT1ANOCTTRHDENNMTARHGEF6CLDN4PON3
Genes (35): ADORA3, ARHGEF6, CA2, CD207, CGREF1, CLDN4, CXCL9, CYP26A1, FAXDC2, GALP, GAS1, GPT2, HMGCS2, IGF1, IGFBP2, IL10RB, LIPG, MFSD2A, MT1A, NNMT, NOCT, OAT, OAZ3, ORM1, PCTP, PILRB, PKD1L3, SCT, SDS, SIK1, SLC7A2, SMPD3, TRHDE, UBD, VSIG4

Column: ajas-31-4-595.nxml--Gene_name
Genes (10): ARHGEF6, CLDN4, HMGCS2, MT1A, NNMT, NOCT, ORM1, PON3, TRHDE, UBD
